Source: Rummagene, which extracts columns of genes from supplementary tables. Genes are given as human symbols even where the study used another organism, and not in the table's order.

Genes (6): VSIG4, LTF, C1QB, C3AR1, C1QC, LCN2
Column: v1.xml-Table_1-Gene_name

Paper: PMC13558496
